Paper: PMC9495686
Source: Rummagene, which extracts columns of genes from supplementary tables. Genes are given as human symbols even where the study used another organism, and not in the table's order.

Column: biomedicines-10-02062.nxml--Cytokine
Caption: TNF-α, and IFN-γ, in addition to the correlation with the chemokines IP-10 and eotaxin (**Table 4**)  Correlation table between cytokines and chemokines with the Expanded Disability Status ScaleIL-1βIL-2IL-4IL-5IL-6IL-8IL-10IL-12IL-13IL-15IL-23IL-33EOTAXINIP-10IFN-γTNF-αBDNF
Genes (9): BDNF, CXCL10, IL10, IL13, IL15, IL2, IL4, IL5, IL6
